Source: Rummagene, which extracts columns of genes from supplementary tables. Genes are given as human symbols even where the study used another organism, and not in the table's order.

Genes (13): MT-ND2, MT-ND3, MT-ND1, MT-ND4L, MT-CO3, MT-ND4, MT-ND6, MT-CYB, MT-ATP8, MT-CO1, MT-CO2, MT-ATP6, MT-ND5
Column: 13059_2022_2732_MOESM3_ESM.xlsx-Mitoribosome_profiling-transcripts_per_10_000
Caption: proportionally to their final complex stoichiometry, with synthesis levels falling within a 2-fold range [**3**]  Additional file 3: Table S2. Relative synthesis values for OXPHOS subunits

Genes (36): ATP5F1A, UQCR10, UQCRC2, COX5B, NDUFV1, ATP5MK, UQCRB, ATP5F1E, ATP5F1B, NDUFS1, UQCRQ, UQCR11, NDUFS8, ATP5MJ, NDUFS2, UQCRC1, COX8A, ATP5PD, UQCRH, ATP5PB, COX7C, COX6C, ATP5MG, ATP5F1C, NDUFS3, ATP5ME, NDUFS7, CYC1, UQCRFS1, COX5A, ATP5PO, ATP5F1D, ATP5MF, ATP5IF1, NDUFV2, ATP5PF
Column: 13059_2022_2732_MOESM3_ESM.xlsx-Cytoribosome_profiling-RPKM
Caption: proportionally to their final complex stoichiometry, with synthesis levels falling within a 2-fold range [**3**]  Additional file 3: Table S2. Relative synthesis values for OXPHOS subunits

Genes (49): UQCRB, ATP5PB, UQCRQ, COX7C, COX8A, ATP5MJ, NDUFS8, ATP5F1E, NDUFV2, UQCRC2, ATP5MF, NDUFS1, ATP5PD, ATP5F1C, CYC1, COX6C, NDUFS3, UQCRH, MT-ATP8, NDUFS2, ATP5MG, ATP5PF, ATP5IF1, ATP5F1D, MT-ATP6, MT-ND5, ATP5MK, MT-CO1, MT-ND3, COX5B, UQCRC1, COX5A, MT-ND4, ATP5F1B, NDUFS7, MT-CO2, MT-ND6, MT-ND4L, MT-CYB, ATP5PO, MT-ND1, ATP5F1A, ATP5ME, UQCRFS1, UQCR10, MT-CO3, NDUFV1, MT-ND2, UQCR11
Column: 13059_2022_2732_MOESM3_ESM.xlsx-RNA-seq-transcripts_per_10000
Caption: proportionally to their final complex stoichiometry, with synthesis levels falling within a 2-fold range [**3**]  Additional file 3: Table S2. Relative synthesis values for OXPHOS subunits

Genes (259): ZNF467, LSM11, SLC12A4, MYC, RILPL1, BNIP1, HSD11B1L, BTN3A3, RASA4B, TRPT1, TSNARE1, LAMB2, DDB2, AMOTL2, ADAMTS2, OSER1, RAPGEF4, RBM15, PPP4R4, TMEM39A, NIBAN1, SPSB3, KLF6, NAB2, PTPRM, PMAIP1, PCK2, RGL2, HMGCL, NUPR1, JAG1, GADD45A, CDKN1B, CDKN1A, HES1, NACAD, PCGF1, ZC3H6, OLFM2, THBS3, CCDC112, KIF17, HCFC2, GPC2, MACROD1, EML2, WWC3, IFT140, SNX5, TRPM4, ZNF449, ZNF624, JUND, MINDY4, RHOB, THSD4, ADAMTS10, RIPOR2, ZSCAN18, SPAG7, EPHA6, MAFB, DALRD3, FAM184A, ZFAND1, LRP1, ASMTL, COMMD7, ZNF627, INPP5D, OTUD1, KCNJ4, TMEM101, ZNF670, ACADVL, PLEKHH2, CLK4, PCOLCE, DDIT3, KIF1A, CLYBL, DUSP1, HAPLN2, CUL7, TMEM74B, CKS2, MSMO1, ASNS, ERC2, HOXA4, LRP12, ATF3, SNCAIP, CREBRF, ADAMTS7, RFX3, DENND2A, UBE2W, ISL2, NOXA1, LETMD1, FANCE, CACNB4, RPS18, CCNB1IP1, PHF21B, HSD17B8, NR1D2, SLC7A11, EZH1, MED30, WIPI1, ST3GAL1, RGS17, ITGA9, OXR1, SLC25A27, CDH12, DUSP8, BTBD8, ZNF133, SENP7, DDR2, GYPC, EXD3, ERO1B, GKAP1, RASA4, DOCK1, MYO15B, DUSP10, GALNT3, TSC22D3, PRKN, TRMT11, ZNF277, CRYL1, ERN1, WTIP, ADGRG2, HOXA6, GAB2, CHCHD6, MANBA, ARSG, CPNE1, ADPRM, STX8, YPEL5, GSS, ACSF2, PRKAB2, FRY, PHF20, ACSS3, ASS1, KLHL24, ABCA8, EDIL3, RSRC2, ID1, RHOT1, MYT1, ING4, MAGED2, SAT1, R3HDM2, CRELD1, ANKRD1, AGAP2, ID2, LRIG2, STON1-GTF2A1L, RFFL, KIZ, BBC3, CLK1, TNFSF9, SAMD8, C9orf85, DNAJB9, FEZ1, PGGHG, BTG1, SOX4, CDKL2, DEF6, NFKBIL1, MMD, TNFRSF12A, BRD2, ANO8, MTCL3, TMEM42, MCF2L2, GABBR1, PATJ, RPL22L1, RSRP1, JUN, CCN1, RNF169, SDHAF4, RPS6KA2, ADGRB3, ZP3, ADAMTS1, CDYL2, ID3, EIF4A2, HBP1, GAD1, MRC2, CEP57L1, SHC2, PIM1, C12orf57, TAF1A, FLNA, AKNA, ICA1, EBF4, TLE2, TCF24, MVP, LCA5, ALDH1L2, SSH3, ZFP37, PTP4A3, DLG4, PMM1, STC2, GPR63, KDM7A, ANKRD12, MICAL1, VLDLR, CAMK1D, STON1, ARRDC3, TTC39B, RPL3, ZGRF1, FAM114A1, NPNT, RBM11, CHD2, KIAA0408, RAPGEF3, HSPG2, EIF4EBP1, PPP1R15A, KLF7, LYSMD1, ZBTB8A, CCDC174, HES4, TIPARP
Column: 13059_2022_2732_MOESM4_ESM.xlsx-Up-regulated_genes-GeneName; 13059_2022_2732_MOESM4_ESM.xlsx-Up-regulated_genes-GeneID
Caption: LRPPRCKO RNA-seq data revealed the upregulation of genes involved in protein quality control (Fig. **4**)  Additional file 4: Table S3. Differential expressed (DE) genes in LRPPRCKO

Genes (326): PPP1R3F, SLC45A4, SRSF6, BCL6B, TMEM201, TRAK2, CABLES1, DOHH, HNRNPAB, MT-ND1, ZNF511-PRAP1, TFDP1, ZNF37A, UBXN8, BCLAF1, TNRC6A, GRPEL1, TPCN2, MRM1, PUS1, H4C14, ALG8, SLC9A2, SF3B4, ZNF511, MT-CO1, SRF, H3C1, ERVK3-1, FAM53C, CITED1, ATAD3B, RBM38, GEMIN4, MAX, ZC3H4, EGLN3, MGST1, ADI1, METTL1, TRAM2, ZNF304, EPOP, MAGEB2, TBC1D13, ZNF75A, KCNC3, MEPCE, H4C16, ZNF780B, SWSAP1, ATP6V0C, SCO2, PCF11, LANCL2, TUBB4B, ASPNAT, MAPK7, GSPT2, SEPHS2, SRSF1, ZNF778, TFRC, PPP1R10, MON1A, B3GALT6, CHAMP1, HDX, ARMC5, SKIDA1, ATG2A, MAP2K6, PYCR3, NACC1, ZNF814, VPS18, SLC35C1, NEB, TMEM185B, ZNF512B, WDR4, SLC16A13, NXF1, MAP3K11, SRSF2, MAPK1IP1L, FAM174C, UFSP1, GAL, SRRT, MOCS3, SLC35E3, TMEM250, LCMT2, DHCR24, MT-CO3, POP7, WDR81, DNAJA1, NOL9, GH2, GCA, INTS5, ZC3HAV1L, HPS6, TRMU, MFSD2A, ACP2, CSTB, SLC35A4, POLR3H, YWHAG, TRA2A, HSPA1A, SLC38A12, AP5M1, PCYT2, MFSD12, DHX37, TMT1B, PNMA6A, PPIF, MT1X, GRWD1, MPDU1, FADD, MT-ND4, FZD9, TM2D2, NCOA5, ZDHHC16, ZBTB9, SLC38A10, H3C13, PHF23, ZNF480, MAP2K3, SLC25A44, SRSF8, AMH, ANTXR1, TMEM102, SFPQ, DDX28, NOL6, DHRS4, EIF2B1, SPATA2, TUBB8, BCDIN3D, KIAA1217, PIGM, WDR77, FBXL18, PRR22, CBX6, PCDH20, CHAC2, HOMEZ, SLC2A1, CLPTM1, SH2D4A, POLR1G, NUTM2D, SRSF5, FARSA, HSPA2, BCAR1, GNA11, CLUH, SLC2A6, CHTF8, H2AC12, MT-ND3, ANKEF1, MSRB1, CTNS, ZBTB7A, DPH2, ESPNL, ATP6V0D1, MT-CO2, NT5DC2, SREBF1, HSPA1B, ZMPSTE24, POLR2L, NR6A1, AGFG2, NPTX2, ANKRD52, SNCA, ZSCAN25, FKRP, PRMT2IP, TDG, AMIGO3, DOCK8, SLC27A4, MT1G, GATA4, TMEM168, UTP3, ASF1B, NPTX1, GBA1, ABCB1, LGR5, CDC42EP2, BEND3, L3HYPDH, GINS1, NUTM2A, MMACHC, EIF5, ADAT3, GDPGP1, H1-3, MT-ND5, RBM14, TST, FRMD8, SRM, H4C8, NSUN2, ZNF551, HSPH1, PDE3B, ZNF804A, MT-CYB, FAM217B, H3C12, UTP20, PIGW, NACC2, SLC25A13, MAT2A, MAEA, EPHX1, NCDN, TNFRSF10D, RPP25, IGFBPL1, B3GALT9, LLPH, MT-ATP8, RRP15, NUTM2B, MT-ATP6, ARHGAP27, H4C2, NHERF1, DOLK, GPR75, HNRNPM, CLP1, NAP1L3, CYB561A3, NRXN1, PRKAR1B, TRA2B, LRPPRC, SNAPC4, FADS2, MT-ND4L, H3C6, ALG1, ZNF552, SNRNP25, MT-ND6, NAGPA, MT-ND2, SLC61A1, SH3BP5L, ZC3HAV1, RIOX1, VMA12, ZNF594, TLCD1, DHX34, SLC10A4, OVCA2, DSEL, CRELD2, CYB561D2, CMTR2, OPA3, RPUSD1, TTLL12, PCDHGC3, SLC35G1, FAM222A, FANCF, DOK3, RIPK1, TRMO, TAOK2, CCDC86, SLC1A3, CERK, ZNF587B, H2BC21, H2AC8, H2BC18, CUL3, JAKMIP2, P2RY11, NAT1, REEP4, H4C15, ZNF783, FUS, RPUSD2, LPCAT1, PSME3, GBE1, H2AC4, CCNF, DNAJC30, H3-4, MPP2, CDK2AP1, HEXIM1, FEN1, CYREN, TTPAL
Column: 13059_2022_2732_MOESM4_ESM.xlsx-Down-regulated_genes-GeneName
Caption: LRPPRCKO RNA-seq data revealed the upregulation of genes involved in protein quality control (Fig. **4**)  Additional file 4: Table S3. Differential expressed (DE) genes in LRPPRCKO

Genes (315): DSEL, CTNS, ZNF37A, GDPGP1, NPTX1, ZNF480, SEPHS2, FANCF, ARMC5, PRKAR1B, MT1X, SLC38A10, SRM, ALG1, H2AC12, CYB561A3, ATP6V0D1, UFSP1, TUBB8, DDX28, TST, HSPH1, DNAJC30, GAL, YWHAG, ZNF552, PHF23, TNRC6A, KIAA1217, FAM53C, PNMA6A, SFPQ, HNRNPAB, SRSF5, FEN1, FKRP, BCL6B, HDX, H4C16, UTP20, TAOK2, POLR1G, SLC25A13, CDK2AP1, H3C1, DOLK, GPR75, RBM14, ADI1, CLUH, NOL9, EPOP, CABLES1, PCF11, TMT1B, REEP4, SREBF1, POLR3H, FZD9, H4C2, MON1A, SH3BP5L, CHAMP1, GNA11, RPP25, NUTM2B, PUS1, ZNF804A, UBXN8, H2BC18, TRA2A, BCAR1, NACC2, HPS6, MAP3K11, CYREN, H2AC8, EPHX1, BCDIN3D, BEND3, GCA, GH2, MAPK7, NAP1L3, TMEM185B, ZNF512B, NOL6, H2BC7, TMEM168, MAP2K6, ZNF587B, TNFRSF10D, INTS5, NACC1, NEB, FARSA, H3-4, FUS, ANTXR1, ZNF304, ZNF780B, TMEM250, NHERF1, HNRNPM, MFSD12, TM2D2, FAM217B, ZBTB9, TLCD1, LGR5, NR6A1, POLR2L, FAM174C, SRSF2, RBM38, TPCN2, SNCA, MOCS3, SRSF8, SF3B4, OVCA2, ATAD3B, CMTR2, SLC9A2, TRMU, ZC3HAV1L, PPP1R3F, DNAJA1, FADD, SLC2A6, TMEM102, H2AC4, SLC1A3, ABCB1, TRA2B, PDE3B, EGLN3, CUL3, PPP1R10, B3GALT9, PRR22, VPS18, ATG2A, SPATA2, DHRS4, P2RY11, MAEA, NXF1, TUBB4B, NSUN2, TBC1D13, PCDH20, WDR81, JAKMIP2, LANCL2, ATP6V0C, TRMO, HEXIM1, DOHH, NCOA5, ZMPSTE24, SRSF6, SNRNP25, PIGW, SRF, MAP2K3, PIGM, TTLL12, H3C12, L3HYPDH, HSPA1A, ANKRD52, ZNF814, ESPNL, CLP1, H4C14, ZSCAN25, CCDC86, EIF2B1, RRP15, FADS2, GBA1, SLC16A13, VMA12, B3GALT6, TTPAL, MAPK1IP1L, SH2D4A, LLPH, H3C6, ZDHHC16, METTL1, TDG, PPIF, AMIGO3, GINS1, SLC35G1, CCNF, H2BC8, LOC122513141, ADAT3, CSTB, ZNF511, WDR4, NT5DC2, RIOX1, MT1G, GRWD1, AMH, POP7, DHX37, SKIDA1, CBX6, SLC35E3, FBXL18, MGST1, ARHGAP27, SLC27A4, WDR77, NUTM2A, MSRB1, SRRT, FAM222A, AP5M1, DPH2, TFDP1, KCNC3, RPUSD1, DOCK8, MFSD2A, GRPEL1, NAGPA, DOK3, CLPTM1, SCO2, MRM1, SRSF1, SLC25A44, TMEM201, H2BC21, CERK, H4C15, ZNF594, IGFBPL1, ZNF783, SLC10A4, ERVK3-1, BCLAF1, ZNF551, ZNF75A, UTP3, SLC35C1, PRMT2IP, MEPCE, MPP2, CRELD2, OPA3, TRAM2, PCDHGC3, ZBTB7A, EIF5, ZC3HAV1, H4C8, DHCR24, CHTF8, GSPT2, FRMD8, HSPA2, DHX34, MAT2A, NCDN, CDC42EP2, AGFG2, RPUSD2, ASPNAT, HSPA1B, TFRC, MAX, SLC35A4, MAGEB2, LPCAT1, SWSAP1, CITED1, TRAK2, NAT1, ASF1B, GATA4, RIPK1, NPTX2, NUTM2D, PCYT2, H3C13, CYB561D2, LRPPRC, MPDU1, H1-3, ZNF511-PRAP1, ANKEF1, ZNF778, LCMT2, PYCR3, NRXN1, GBE1, SLC2A1, ACP2, MMACHC, SLC61A1, ALG8, CHAC2, SLC45A4, SLC38A12, PSME3, ZC3H4, SNAPC4, GEMIN4
Column: 13059_2022_2732_MOESM4_ESM.xlsx-Down-regulated_genes-GeneID
Caption: LRPPRCKO RNA-seq data revealed the upregulation of genes involved in protein quality control (Fig. **4**)  Additional file 4: Table S3. Differential expressed (DE) genes in LRPPRCKO

Paper: PMC9361522
